Paper: PMC12016160
Source: Rummagene, which extracts columns of genes from supplementary tables. Genes are given as human symbols even where the study used another organism, and not in the table's order.

Column: 13072_2025_Article_590.nxml-Table_1-Subunit
Genes (8): BICRA, ARID2, BRD9, ARID1B, SMARCB1, ARID1A, BRD7, PBRM1

Column: 13072_2025_Article_590.nxml-Table_1-Other_name
Genes (5): BICRA, SMARCA4, ARID1B, PBRM1, SMARCA2
